Source: Rummagene, which extracts columns of genes from supplementary tables. Genes are given as human symbols even where the study used another organism, and not in the table's order.

Genes (7): IL4, IL18, IL1B, IL6, IL17A, IL2, IL10
Column: fpsyt-12-536257.nxml--Cytokine
Caption: (AP-1), and nuclear factor of activated T cell (NFAT), are crucial in cytokine production (**Table 1**)  Several cytokines, cytokine receptors, signaling, and sourceIL-1IL-2IL-4IL-6IL-10IL-12IL-17IL-18IFNγTNFαTGFβ

Paper: PMC7973221
